Paper: PMC4279677
Source: Rummagene, which extracts columns of genes from supplementary tables. Genes are given as human symbols even where the study used another organism, and not in the table's order.

Column: 12920_2014_68_MOESM4_ESM.xlsx-correlation-miR-21-5p_putative_target_gene
Genes (249): ACVR1C, ACVR2A, ADNP, AIF1L, AP1AR, AP3M1, AP4E1, ARHGAP24, ARHGAP31, ARHGAP32, ARHGEF12, ARHGEF26, ARMCX1, ASF1A, ASPN, ATPAF1, BAHD1, BCL11A, BCL11B, BCL2, BCL7A, BMP3, BMPR2, BNC2, BRD2, BRWD3, BTG2, BTK, C17orf75, CADM1, CBX4, CCL20, CCL22, CCR7, CD69, CDC25A, CDK6, CEP68, CHD7, CHIC1, CHL1, CNOT6, COL4A1, CPEB3, CREBL2, CRYBG2, CSRNP3, CUX1, DAG1, DCAF7, DCUN1D3, DNAJA2, DNAJC16, EGR3, EHD1, EIF1AX, EIF4EBP2, ELF2, EPHA4, ESM1, FAM107B, FAM13A, FAM3C, FASLG, FBXO11, FBXO28, FGD4, FHDC1, FMN1, FOXP2, FRS2, GAB1, GATAD2B, GLCCI1, GLIS2, GLYR1, GNG12, GRAMD2B, GTPBP1, GXYLT1, HNRNPU, HSDL2, HYCC2, IFFO2, IL6R, ITGB8, JAG1, JPH1, KBTBD6, KIAA1549, KLF12, KLF3, KLF5, KLF6, KLHL15, KPNA4, KRIT1, LANCL1, LATS1, LCOR, LCORL, LEMD3, LIFR, LMBR1, LRP6, LRRC57, MAP3K1, MARCHF5, MBLAC2, MBNL1, MBNL3, MCTP2, MEF2C, MEGF9, MEIS1, MICALL1, MINDY2, MPRIP, MRPL49, MRPL9, MSH2, MSL1, MSX1, MTAP, MTMR12, NBEA, NFAT5, NFIA, NFIB, NR2C2, OLR1, PAG1, PAIP2B, PAN3, PBRM1, PCBP1, PCBP2, PDZD2, PELI1, PER2, PFKM, PGRMC2, PHF14, PI15, PIK3R1, PIKFYVE, PITX2, PLAG1, PLEKHA1, POM121, POM121C, PPARA, PPP1R3B, PPP3CA, PRKCE, PRP4K, PRRG4, PTCH1, PTGR3, PTPN14, PTPN9, PURB, RAB11A, RAB22A, RALGPS2, RASA1, RASGRP1, RAVER2, RBMS3, RBPJ, RECK, RFFL, RHOB, RMND5A, ROBO2, RPRD1A, S100A10, SASH1, SATB1, SCML2, SCRN1, SECISBP2L, SESN1, SESTD1, SETD1B, SKI, SLC10A7, SLC2A4RG, SLC30A10, SLC7A6, SMAD7, SMARCD1, SNTB2, SNX19, SOCS6, SOX2, SOX6, SPART, SPPL3, SPRY1, SPRY2, SPRY4, SRSF3, ST3GAL6, ST6GAL1, STAG2, STAT3, STK38L, STK40, STRN, TAGAP, TBX2, TET1, TGFB2, TGFBI, TGFBR2, THBD, THRB, TIAM1, TIMP3, TLK2, TNFRSF11B, TNKS, TNPO1, TNRC6B, TNS1, TOPORS, TRAPPC8, TRIM33, TRPM7, TSC1, UBE2D3, UBN2, UBR3, UQCRB, VCL, WWP1, XKR6, XKR8, YAP1, YOD1, ZBTB47, ZCCHC3, ZFP36L2, ZNF217, ZNF367, ZNF704, ZSWIM6, ZYG11B
